Paper: PMC12219447
Source: Rummagene, which extracts columns of genes from supplementary tables. Genes are given as human symbols even where the study used another organism, and not in the table's order.

Column: 41598_2025_Article_5384.nxml-Table_2-GENE
Genes (7): ATM, BRCA1, BRCA2, BRIP1, CDK12, CHEK2, PALB2

Column: 41598_2025_5384_MOESM10_ESM.xlsx-Foglio_1-Unnamed_4
Genes (8): ATM, BRCA1, BRCA2, BRIP1, CDK12, CHEK2, PALB2, TP53
